Paper: PMC12643186
Source: Rummagene, which extracts columns of genes from supplementary tables. Genes are given as human symbols even where the study used another organism, and not in the table's order.

Column: MNFR-69-e70253-s002.xlsx-LEA_DWN_UP_HYPERCHOL-symbol
Genes (232): AADAC ABCB11 ACAA2 ACADVL ACAT1 ACAT2 ACOX1 ACSM1 ADH1C ADTRP AFM AGMAT AGT AGXT AHCY AKR1C4 ALDH1A1 ALDH6A1 ALDH8A1 ALDH9A1 AMACR ANG ANGPTL3 APOA2 APOE APOF AQP9 ASGR1 ASL AZGP1 BHMT BNIP3 C1R C1S C3 C5 C8A C8B C8G C9 CA3 CAT CCS CD1D CDO1 CEBPA CES1 CES3 CFH CFI CISD1 COL18A1 COMT CPN2 CRP CYB5A CYP17A1 CYP1A2 CYP2C8 CYP2E1 CYP2F1 CYP3A5 CYP3A7 CYP4A11 CYP4F12 DBI DBP DCAF11 DCXR DDT DIO1 DPYS EBP ECH1 ECHS1 ECI1 ECI2 EIF4A2 ELOVL2 ENPEP EPHX2 ETFA ETFB F12 F13B F2 F5 F7 F9 FABP1 FAH FASN FBP1 FDX1 FETUB FGA FGB FGG FGL1 FMO1 FTCD FXYD1 GABARAPL1 GAMT GC GCDH GCH1 GHR GJB1 GLS2 GLUL GNMT GPLD1 GPX1 GRHPR GSTA3 GSTK1 GSTZ1 GYS2 HAAO HAGH HAL HBB HEBP1 HGFAC HLA-A HMGCS2 HPD HPN HSD11B1 HSD17B2 IDH1 IGF1 IGFBP2 IGFBP4 ITIH1 ITIH3 ITIH4 KLF15 KLKB1 KMO KNG1 LACTB2 LAMP2 LAP3 LCAT LIPC LPIN1 MAOB MAT1A MBL2 MPC1 MSRB1 MTARC1 MTARC2 NDFIP1 NDRG2 NDUFA6 NDUFB11 NDUFS7 NIPSNAP1 NIT2 NNMT OAT OAZ1 OTC PAH PAICS PBLD PCBD1 PGRMC1 PHYH PIGR PIPOX PLG PON1 POR PPARA PROC PRODH PXMP2 PYGL QDPR RBP4 RCL1 RETSAT RGN RGS16 SAR1B SARDH SDHB SDS SELENBP1 SEPHS2 SERPINA1 SERPINA10 SERPINA6 SERPINC1 SERPIND1 SERPINF1 SERPINF2 SERPING1 SHMT1 SIRT3 SLC10A1 SLC17A2 SLC22A1 SLC27A2 SLC27A5 SLC2A2 SLC37A4 SLC38A4 SLC3A1 SLC47A1 SREBF1 SUOX TDO2 TFR2 TM7SF2 TMBIM6 TMPRSS6 TST TTPA TTR UGT2A3 UGT2B17 UGT2B28 UPB1 UQCRB VKORC1 VTN ZBED5

Column: MNFR-69-e70253-s002.xlsx-LEA_UP_DWN_HYPERCHOL-symbol
Genes (158): ABCB4 ACSL5 ACTB AKR1A1 AKR1C3 ALB ANXA5 APCS APOA1 APOA4 APOC2 ARHGDIA ARL6IP5 ATP6V0C BLVRB C1QA C1QB CALR CAPNS1 CBR1 CBR3 CD14 CD5L CD9 CDH1 CFL1 CLEC7A CLU CREG1 CRELD2 CSF1R CSTB CTSD CTSS CTSZ CYP2A13 DDIT4 DNAJB9 DUSP1 EEF1B2 EHHADH EIF4A1 EIF5A ENO1 EPHX1 FABP5 FAU FMO5 FTH1 FTL GAPDH GCLC GOT1 GPI GPX4 GRN GSTM1 GSTM5 GSTP1 HEXA HINT1 HP HPX HSP90B1 HSPA5 HSPB1 IFRD1 IGFBP1 INSIG2 KRT18 KRT8 KXD1 LCN2 LDHA LGALS1 LGALS3 LGALS3BP LGMN LPL LRRC59 LY6D LYZ MANF MDH2 MFGE8 MORF4L2 OSGIN1 P4HB PFN1 PGD PGK1 PLIN2 PPA1 PPIA PPIB PPP2R1A PSMD8 RDH16 RNH1 RPL10 RPL10A RPL11 RPL13 RPL13A RPL19 RPL26 RPL27 RPL27A RPL28 RPL3 RPL31 RPL36AL RPL38 RPL4 RPL6 RPL7A RPL8 RPLP0 RPLP2 RPS11 RPS12 RPS13 RPS14 RPS15 RPS19 RPS2 RPS23 RPS26 RPS27A RPS28 RPS29 RPS5 RPS7 RPS8 S100A8 SAT1 SEC61G SERP1 SERPINB6 SGK1 SLC39A4 SLC3A2 SLPI SPP1 SPRR1A SQSTM1 SRM TF TM4SF4 TMA7 TMEM176B TNFRSF12A TPI1 TUBA1B TYROBP UBC UGDH VSIG4
